Paper: PMC5902163
Source: Rummagene, which extracts columns of genes from supplementary tables. Genes are given as human symbols even where the study used another organism, and not in the table's order.

Column: elife-33417-supp1.xlsx-Sheet2-test_id
Caption: Expression levels of SOCE-related genes in wild type and mutant RTT human astrocytes
Genes (8): ATP2A2 ATP2A3 ORAI1 ORAI2 STC2 STIM1 STIM2 TRPC1

Column: elife-33417-supp1.xlsx-Sheet2-gene_id; elife-33417-supp1.xlsx-Sheet2-gene
Caption: Expression levels of SOCE-related genes in wild type and mutant RTT human astrocytes
Genes (12): ATP2A1 ATP2A2 ATP2A3 CRACR2A ORAI1 ORAI2 SARAF STC2 STIM1 STIM2 STIMATE TRPC1
